Paper: PMC7251181
Gene lists read by software from the paper's tables and supplementary files (Rummagene). Names were converted to human gene symbols, whatever the organism studied; row order is not kept.

Column: Data_Sheet_1.docx-0-MFI_in_CD56Dim_CD3-_median_IQR_2; Data_Sheet_1.docx-1-MFI_in_CD56Bright_CD3-_median_IQR_2
Caption: Protocol 1—Extracellular Receptor Staining (**Supplementary Material**)  Click here for additional data file
Genes (7): CD226 IL12RB1 IL2RB IL2RG KLRC1 KLRK1 TIGIT

Column: Data_Sheet_1.docx-2-MFI_in_CD56Dim_CD3-_median_IQR_2; Data_Sheet_1.docx-3-MFI_in_CD56Bright_CD3-_median_IQR_2
Caption: Protocol 1—Extracellular Receptor Staining (**Supplementary Material**)  Click here for additional data file
Genes (5): CD226 IL12RB1 KLRC1 KLRK1 TIGIT
